Paper: PMC5103945
Gene lists read by software from the paper's tables and supplementary files (Rummagene). Names were converted to human gene symbols, whatever the organism studied; row order is not kept.

Column: ol-12-05-3296.nxml--A_Upregulated_proteins_in_invasive_melanoma_vs
Caption: proteins were clearly identified when comparing FFPE tissue from in situ vs. invasive melanoma (**Table II**)  List of differentially expressed proteins in in situ vs. invasive melanoma formalin-fixed, paraffin-embedded tissuesGene namePEBP1HNRNPKEEF2HSP90B1PSAPHSP90AB1HSPA5PPIAFLNAPGK1TPI1GSTP1VCPKRT31YWHABPKMFBN1FABP5PLECMDH2COL6A1PDIA3RPS12ACTBPCBP1TUBB2BGAPDHOLFML1PRDX6LGALS1VIMTUBA1ATUBA4AENO1COL6A2DPYSL2FASNYWHAEPLIN3ACTC1TUBBAMBPALDOAALBPDIA6HSPD1YWHAZHLA-AACTN1UBA1ACTN4SERPINF1CALM1NPM1YWHAQTUBB4ACLEC3BACSL1HNRNPA2B1COL14A1IGHG3TFBGNEZRB, Downregulated proteins in invasive melanoma vs. in situ melanomaHRNRITIH1DSPKRT9KRT1DCDLGALS7CATATP5A1IGHA1CALML5KRT2KRT10FLG2HSPB1MSN
Genes (78): ACSL1, ACTB, ACTC1, ACTN1, ACTN4, ALB, ALDOA, AMBP, ATP5F1A, BGN, CALM1, CALML5, CAT, CLEC3B, COL14A1, COL6A1, COL6A2, DCD, DPYSL2, DSP, EEF2, ENO1, EZR, FABP5, FASN, FBN1, FLG2, FLNA, GAPDH, GSTP1, HLA-A, HNRNPA2B1, HNRNPK, HRNR, HSP90AB1, HSP90B1, HSPA5, HSPB1, HSPD1, ITIH1, KRT1, KRT10, KRT2, KRT31, KRT9, LGALS1, LGALS7, MDH2, MSN, NPM1, OLFML1, PCBP1, PDIA3, PDIA6, PEBP1, PGK1, PKM, PLEC, PLIN3, PPIA, PRDX6, PSAP, RPS12, SERPINF1, TF, TPI1, TUBA1A, TUBA4A, TUBB, TUBB2B, TUBB4A, UBA1, VCP, VIM, YWHAB, YWHAE, YWHAQ, YWHAZ
